Paper: PMC5940121 (part 1 of 2)
Source: Rummagene, which extracts columns of genes from supplementary tables. Genes are given as human symbols even where the study used another organism, and not in the table's order.

Column: aging-10-101421-s002.xlsx-Table_1b_pS_vs_pE_Signf_data-pS1-4_vs_pE_1-4_DeSeq2_expression_analysis_Only_Significant_data_is_presented; aging-10-101421-s002.xlsx-Table_1b_pS_vs_pE_Signf_data-Unnamed_7
Caption: in these cells, 8.5% (2,023) showed significant up- or down-regulation (5% false discovery rate) (**Suppl. Table S1a,b**)
Genes (1871): SHANK2, PDE9A, WNT7B, SHROOM3, NANOS1, ITGA7, COL26A1, ERAP1, C1orf198, GDF7, SPC24, KIF18B, FBLN5, ZNF334, GALNT15, ATP13A3, RARRES1, UAP1, WARS1, KIF26B, SIK2, GPC6, SH2D4A, GYS1, CDKN1C, CLCN4, BCAR3, RUNX1T1, ANKH, RUBCNL, ATP2B4, VLDLR, TINAGL1, POU2F1, TENM2, PCDHGB2, PXMP4, BMF, AADACL4, ATXN7L2, SFRP1, ABHD2, PFKL, RAPGEF2, P4HA2, JUN, RASSF2, TSPAN18, MCM2, GOLGA2, BMP4, PLK1, SLC7A14, TRIO, WASF3, CCNF, FOXM1, COL6A1, PDLIM5, KCNE4, EGFL6, SOS1, PLOD1, PTPN13, ROBO2, LDAH, SAV1, AGT, HTRA1, SYNJ2, CCDC69, JMJD6, SEPTIN6, ACSBG2, AKAP6, SPRY4, EPHB3, GALNT12, KRT33B, SYNE2, CD99, ECM1, CREG1, OSMR, S1PR1, TLR3, KSR1, APOL3, FJX1, NSD1, CSPG4, WDR62, CAV1, SACK1D, SCML1, SERPINB7, DCLK1, VTN, VPS13D, NCAPG2, KCTD4, NFIA, ASTN1, LPXN, ADH1B, SYPL2, IL17RD, SLC8A3, NEK11, KIF4A, SPAG4, SAMHD1, SMS, LRIG3, CENPB, GEM, MBNL2, SLC2A4RG, SLC25A22, SEMA5A, IFFO2, TPBG, KANSL1, CRLF1, PKP4, SYNPO2, ZNF852, CSRNP3, DPH5, CHI3L1, HOXA5, THSD1, CCNB2, SMAP2, IFIT1, CHP1, CUL4B, GAS6, PCDHGB6, KLHL24, HSPBAP1, ABLIM3, PCDH7, KDM3B, L3MBTL3, SMIM3, SLC6A17, KLF9, CD274, PLCXD3, MAPK7, NDNF, TNRC6C, SEMA3C, KDELR3, KIAA0040, PDGFRA, SPRN, ISL1, TUBB, SETDB2, ADRA1B, SIPA1L1, ARFGAP1, GDF5, HELLS, HEBP1, CREB3, BMP2K, MYO9B, SERPINB1, CAVIN1, FOLR3, ADORA2B, LRRN4CL, TLCD3A, AKAP12, DNMBP, QPRT, FOXC1, SLC9A1, MOSPD1, CAMK2N1, BAMBI, LRP6, FBXW2, GJA3, SMAD1, MYO1D, NLRP10, NMNAT3, NLRP1, ZNF217, ALDH6A1, PCNA, PTBP3, ARHGEF37, HEG1, KCTD11, SDC4, CCNB1, CYP26B1, CLEC3B, DSCC1, ESR1, ZDHHC15, PLK4, ASAP3, PTGES, COQ10A, RPL15, CAMKK1, ESM1, KANK1, ZNF33B, MAFF, CHST7, BDKRB1, SYNGR3, STX17, CEP68, DEDD2, SFT2D2, FIBCD1, MGAT5, LRRC8C, LOXL4, NTF3, CSRP2, INHBB, RCN3, KCNT2, KIF13B, CTSZ, NT5DC2, IGF1, CDT1, COL8A2, KLF8, ZNRF3, CA8, ARHGAP11A, PTPRG, RNLS, HAPLN3, SCN2A, PLAAT4, ATOSA, APOL1, CPA4, SKP2, HCLS1, TCN2, ANGPTL4, TRAFD1, SLC20A1, KIF2C, S100A6, MSX2, PLXNA4, POSTN, RNF17, KCND3, CCN1, GAREM2, ADAM23, MOK, ASF1B, TSC22D2, CCN2, DMD, KRT17, CMPK2, MPP4, PRXL2A, WASF1, CBLB, MICAL2, SECTM1, BID, C3, H2AX, CALR, GLI3, NOTCH2, PLAT, NEK2, N4BP2L1, ARHGAP20, F2R, ZNF608, MYC, NCS1, MAN1B1, CNTROB, KISS1, AK4, SDF4, PRSS12, BNC1, IRAG1, COL5A3, DAPK2, PRR16, FAM162A, SEC14L2, RIPOR3, FKBP2, FLT1, CNTNAP3, PSRC1, FAM167B, CFH, LSM8, RC3H2, TBC1D8, YBX1, SLC16A2, NES, SPOCD1, NETO1, NAB1, ORMDL1, KIF14, GPI, PRDX4, MLXIPL, GRIK2, TNIK, CKAP2L, MCM4, RAB27A, KCNE3, APOL6, GABARAPL1, SERPINB2, SMARCA2, SGK1, STUM, HMGA1, SIPA1L2, YPEL2, LBH, C2CD3, TRIM67, CHD6, HACD4, PBK, STAT5A, ARHGEF40, NPEPPS, CDC45, NAMPT, CRYZ, OXA1L, TUBB2A, TUBB6, SLC39A8, CRELD2, RRS1, NIFK, DKK2, DYNLT3, PDPN, DLG1, GRK5, PDGFRB, DCBLD1, XG, SERPINE1, PIK3R1, PTK2B, MR1, NSD2, BEX4, CDCA4, SERPINA5, PCDH9, KCNK2, MARK1, CDK1, SLIT3, LOX, HTR2B, SMPDL3A, TRIB2, GPM6B, ECE1, HECW2, CMKLR2, MAP2K6, KIAA1191, IL18, SLC43A3, SFRP2, SPECC1, TXNDC15, BAZ2B, GGT1, PBX1, ASAP2, ATP8B1, CXCL14, CTHRC1, HGSNAT, ARMCX2, HAS2, TMTC1, UXS1, MAP3K4, RNASEH2B, HNMT, INA, ENO2, STRBP, MYT1L, ABHD4, TP53INP2, NALF1, PMP22, PLXNC1, PSME1, FGF9, PRR15, NAB2, CEP55, CCNYL1, POC1A, LOXL2, KLF4, PKP2, IQSEC3, IL15RA, CBR4, EDIL3, INAFM1, FHL1, GARRE1, IER3, P3H3, DHRS3, CHAF1B, ZC3H12C, STRADB, MICA, SMTN, ETV5, GDF6, AKR1C1, DTX4, TIGD2, CHD3, BCORL1, THBS1, EGR1, LIFR, CABCOCO1, EPDR1, MCU, PITX2, PGAM1, CHN1, ST7, ATXN1, EFNB3, ODF2, PAPPA2, GREB1L, TPX2, ADAM15, SHB, CLIP2, ZNF853, SGIP1, ATP1A1, CSTA, PDE5A, MOCOS, LAMB1, DIP2B, ASAP1, FOXL2NB, SMURF2, PRRT1, TM6SF1, GAPDH, TMEM119, MEAK7, AKAP19, ANKRD10, STIL, PITPNC1, PDGFD, DAZAP2, AGPAT4, PFKFB3, JPH1, NFE2, SYDE2, TXNDC16, DAPK1, TIMP1, NALCN, NUP85, SIX2, ARMC9, MYO19, KIF23, SEC23B, HMCN1, C14orf132, COQ8A, HMGA2, EPHA4, BCL2L13, FXYD5, RGS2, SCN5A, DOCK8, CSRNP1, SLC2A9, PPP1R14B, RAD51, RRM1, VANGL2, EVA1A, SOX6, ACSS1, ANTXR1, CLUL1, MAP3K12, ITGA6, FGD4, CDK6, UNC5B, CLMN, WDR19, KRT34, ATP10A, CTDSP2, C5orf22, TCIM, SLIT2, C3orf70, OLFM4, MLPH, GPC4, RGCC, MYPN, HPS5, ARNT2, UBE2T, VPS13C, CYTL1, UBASH3B, ITGA11, NPAS1, SORBS2, CENPK, FOSL1, ADPRS, PAQR7, ALDH1A3, SLC48A1, NRG1, ZCCHC24, ACTA2, PCDHGB4, ARHGDIA, ABCC5, AP1S2, EMILIN2, ARPIN, SLC9A7, CD59, ADM, ZWINT, GPR37, PCDHGA11, XYLT1, VAX1, PNMA1, EPB41L4B, RIN1, FMO3, RAD54L, PPL, NIPAL2, XPC, IGBP1, ANKLE2, C1QTNF7, SNAP25, EPB41L1, ITGA5, NFYB, MAP7D1, MYDGF, LYNX1, PAWR, LSAMP, TRIM58, GFRA1, SIL1, DAB2, MAGEL2, BRWD3, LTBP2, ZNF185, CINP, TUBA1C, E2F1, SERPINE2, ATAD3B, TBX15, GIT2, STK10, CDH13, RABGAP1, VKORC1, TNFRSF1B, STOM, PATJ, RMDN2, MYLIP, FOXN3, KLF6, SRD5A1, RBFOX3, AOX1, SKA3, ESYT1, IDH1, FNDC1, MPDZ, REV3L, GRIA1, APCDD1L, S100A16, CHID1, F11R, ADA2, CYP1B1, RAB29, SAMD12, AURKB, ABCA8, PPM1D, ETV7, H1-0, ZBED3, PDIA5, HOXA11, DGLUCY, RASGRP2, PIR, MX1, KITLG, WWC1, ARHGAP42, NLGN1, NUAK2, PHPT1, MGP, CENPW, PDPR, PRC1, EFS, SLC5A3, PTPRM, ALDOA, B4GALT4, ALDH1A2, CCIN, POLE, PTTG1, ADAMTS15, CORIN, MRTO4, PRKAG2, PCDHGA10, SEMA4D, NR1D2, SORBS1, ESCO2, CCNA2, TNFRSF10D, MCM7, RAB30, KRT33A, SIM1, RIMOC1, USF3, ADGRL2, DCAF13, RANBP10, RBPMS2, ACER3, SLC40A1, PPP1R13L, FADS2, CMTM4, IL6R, KRT16, S100A10, ALYREF, JAG1, FAM217B, CEMIP, RECQL4, BACE2, TSHZ3, ANKRD29, DUSP6, TPST1, ITGA1, LPIN3, EFHD1, TMEM132B, SLC7A2, TLL1, RORA, RPL13A, ACAN, TP53I11, IGFBP7, S100A4, CHST11, RAI2, SLC38A1, HOXC11, MAN1C1, NLRP2, TRNP1, ARMH4, QPCT, PAQR4, SLITRK6, HOXC10, TARS3, CCDC71L, ITGB5, NXPH4, CACNA1D, POFUT3, POU2F2, SDR42E1, HILPDA, HJURP, CDCA5, DNAJB4, PPP1R3D, CENPU, DKK3, SHC3, TBC1D19, NR4A3, C1QTNF1, RRM2, SLC6A6, DOK3, NR2F2, DTYMK, AFAP1L1, AURKA, PRKAR2B, GLIS3, METTL24, FUS, RASSF3, GLDN, NEK9, RNASEH2A, PAX3, PFKFB4, C1RL, PDGFC, L1CAM, TMEM220, TMED3, TXLNB, ISG15, PLIN3, DDX41, PLSCR1, HSPB6, FSCN1, TTC39C, TMEM255A, SOCS2, DRAP1, CTSC, PAPSS2, RPS6KA2, EMB, TMEM86A, LXN, ENTPD1, UBE2C, NEK7, DYRK1A, TPM3, TRPA1, ETS1, LIG1, HAPLN1, MELK, NCAM1, FMOD, MRPL17, DENND2A, TMEM26, PCDHB11, SH3BP1, TMEM158, RPS27L, MYLK, EIF4G1, CRTC3, RBL1, ZNF396, PDGFA, TANC1, COL7A1, ADAMTS5, TLN2, MCM3, CCND1, C1orf226, IQGAP3, NDN, SAMD5, CD36, HMGB2, ENPEP, SYT12, B4GALT2, DRP2, SKIDA1, CYB5A, FANCA, TMEM45A, ANKRD13A, ALDH2, PTGS1, CYP4V2, TMEM184C, LPIN1, FN1, BTN3A3, TRPM3, SLC1A1, SLC2A3, BLOC1S2, PLP2, EXTL1, ROR2, CNKSR3, PLXDC2, KCNB2, E2F7, ENC1, FZD1, RGMA, CLDN1, BTD, THSD7B, FBXL20, BMPER, IL7R, EXOC4, VAT1L, TUSC3, PTGIS, SPRYD3, LOXL3, FHOD3, CCDC80, HSPB7, MIA3, ENO1, NCOR1, IL15, SOWAHC, MOV10L1, IL13RA2, OXTR, GYG2, XYLT2, RASL11A, RARB, HEPH, WNT2, FEN1, DMTN, SHCBP1, NHP2, SYTL5, TUBB4B, GPR78, DPYSL4, CDC42EP4, B4GALT5, MCM5, BICD2, PLOD2, KIDINS220, TUT7, ATP2B1, KLHL3, DES, GABRA5, TUBA1A, KLF10, DTL, CCDC126, LRCH2, SNX9, CCN4, SERAC1, SGPL1, ZBTB18, ABCA1, HYAL3, COBLL1, BNIP3, IDE, WDFY2, RHOJ, IGF2BP1, ALX4, LOXL1, BRF2, PLCL2, FGF2, BANK1, PGM5, NCAPH, SLC26A2, SH3GL2, IL1B, COL6A3, PEG10, BDNF, CSTF2T, CCL2, PDLIM1, CDCA3, ENOX2, PLPP3, KCNC4, MEA1, SRGAP1, TUBA4A, BUB1, AJM1, COG2, GBP2, NTRK2, PCDHGA7, BMERB1, CASP1, SAT1, VDAC1, NPC1, LRRC15, MARCKSL1, NPAS2, CENPF, ZNF804A, ELFN2, UBR2, GDPD5, RELT, TOMM34, PLPP5, KIF22, ALDOC, MRPS21, POLA2, MACIR, SRPX, TBX4, STK17B, EIF2S3, DBT, MANF, CITED2, CAP2, SHPRH, PNPLA3, ADH5, IPPK, RAVER2, RASSF1, ARHGEF7, MGST3, MAP3K7CL, NFE2L3, TMEM164, GTSE1, PPIB, SLC22A4, FAM110B, DDIAS, EBF4, PSD4, BNIP1, RNF144A, KIF15, SURF4, ERF, TK1, PRPF3, PPARGC1A, KLF7, RBPMS, GRID1, ANLN, WDR45B, DLX1, GXYLT2, PLA2R1, KCNMA1, MACROH2A2, DGKI, PRDX6, FAM117B, TRAF5, SPCS1, GCNT1, FGD6, PCDHGA4, LDOC1, GIMAP2, TNC, P3H4, EFNA1, PLAC8, VIT, PDIA4, EIF4E3, AKR1C3, HOXC9, SELENBP1, ICAM1, MKI67, GINS2, AUNIP, MRTFB, FAM111B, EEF1A2, LYN, CORO1C, KNL1, ATG4C, SULF1, MEGF9, FANCI, DHTKD1, PDE3A, NIPA1, E2F2, LRRN3, SPOCK1, CCDC9, TAP2, RASIP1, UBE4B, BHLHE40, FAM124A, SPRED3, CPS1, SCN2B, ST8SIA2, MMP2, PRKCQ, STK33, HK2, ANPEP, MAP6, PRSS23, EHD3, TCAIM, TRPC6, TPST2, GAB2, EPS8, BEX1, PRRG1, GLIPR1, MEDAG, MYO10, TMEM245, XDH, EPB41L3, PDZD4, DCUN1D3, GAS7, POLQ, RCAN2, CDH11, RAPGEF3, RUNX3, CTSB, CLIP4, SKA1, NTN1, SERTAD1, GPRC5C, EMP2, ADAMTS1, PNP, GALNT18, PLA2G4A, WSCD1, LMNA, ZHX2, IRAK3, VWA8, CHAF1A, EPB41L5, TPD52L1, TFAP2A, C1QTNF6, FSIP1, MCM8, KPNA6, GALNT14, LIMCH1, ZNF622, TXNRD1, GCH1, BIRC5, COLEC12, SEPTIN5, IFIT2, ODAD2, EXT2, APOB, TIMP3, DLGAP5, CDCP1, NUF2, CCDC117, B4GALNT4, VEPH1, KIAA1217, SULF2, PRADC1, PPM1L, RAB3B, TFDP2, COL6A2, CLSPN, PARD3B, IL27RA, TM4SF1, TMED9, UHRF1, HBEGF, GALE, LLGL2, PHLDA1, ACOX2, TMEM52B, ST6GALNAC2, PSMA5, AASS, RGMB, GLB1L, NOMO1, NOS1AP, FBP1, PPM1B, TEAD1, CFAP210, TUBA1B, ACSS3, ATXN1L, EPHB6, SNRK, CDC20, PCDHGB5, GRIK1, RGS17, RAB27B, RHOBTB1, TNXB, EXO1, SBSN, ARLN, S100A11, NABP1, ROS1, MMP3, PLCE1, HOXD10, SPAG5, MFAP2, ARHGEF4, RCBTB1, NT5C2, FRMD4A, MTMR10, TPI1, ITGB4, PCDHB4, PTPRF, MEST, FMO1, TRANK1, PPTC7, CALM3, PCDHB3, PLBD1, CPZ, KLRD1, TMEM80, SSC5D, GLCCI1, MB21D2, EPB41, COL21A1, PDE1A, EFEMP1, CALHM5, MMP1, ITGA4, DOCK11, IFIT3, AFF3, STMN1, PREX1, RHOBTB3, NSUN2, EIF4B, FHOD1, P4HB, TENT4A, ORC1, OSR2, SEZ6L2, COLGALT2, RNF207, KRT18, PTPRB, FAR2, F2RL1, KCNK15, NHSL1, PLIN2, TLE2, GABBR2, C9orf72, HDAC1, WNK4, PC, STIP1, TTC17, TMEM65, CD63, NUP188, NID2, GADD45A, TMEM132D, SPP1, DSN1, ADAMTS12, ARPC2, BRCA1, CA12, SRPX2, CAMK1D, PLPPR4, PNMA2, LEP, RRBP1, UBA7, PLXNA3, CRISPLD2, GIPC3, SBSPON, GSR, ABCB9, LMO4, NF2, SLC38A4, ZDHHC14, ASAH1, TCF21, TLE1, ARNT, MAF, SSPN, SPRYD7, ADRA1D, ADGRE5, EMP1, VEGFA, STAT3, MARVELD2, PARP9, TOM1L1, HRH1, MYBL1, POFUT2, EMP3, DEPDC1B, NUSAP1, COL4A4, RAG1, EMC1, ITIH5, CNNM2, ARHGAP26, TRAF1, WFDC1, TNNT2, BCL7C, SMCO3, SEMA7A, MIMS1, C1S, ARHGAP28, LMOD1, SLC35E1, PTGS2, AMOT, TNFAIP3, DCN, RGS4, MASP1, SEMA6D, HSPB3, EREG, TP53INP1, MBNL3, LSM14B, PLEKHG4, NFKBIZ, PYROXD2, CORO1A, SLC7A5, ADGRD1, EPHB2, NCEH1, PMAIP1, TDRD9, GJC1, TCF12, RTN4, PRR11, MED13L, EEF1A1, CDCA8, INPP5F, MLH3, KLHL5, ATG2B, CDH18, JAZF1, HOXA10, KBTBD11, FLRT3, NCOA7, DEPDC1, AMPD3, MATN2, CDS2, COTL1, LMNB1, ORC6, NT5E, PHF10, MBP, PCDHGA9, CDC6, PKD2, RNASEL, NOS2, MBTD1, NIPAL4, ALDH1A1, PIMREG, COL4A5, RNF213, RPL35, KCNS1, HIP1, FMO4, CA13, TGFBI, PKM, CDC14B, NOG, TPD52L2, RSPO4, IGDCC4, OSBPL6, IFIH1, SLC12A8, CTSF, MATCAP2, EPSTI1, ARHGAP22, MARCHF4, FBN2, RAB11FIP2, SSR2, METTL21A, RAN, NCKAP5, CDKN2C, PARP14, CCNI, STAC, PAICS, DEPP1, HOXB2, MARCHF6, CORO2B, BEND5, SERPINB9, RGS7BP, GSTM5, EIF2S3B, GPRC5B, PCLAF, RGS3, RTL8B, P4HA3, WDR76, FMO2, PLEKHA5, ANXA1, FNDC4, AMIGO1, SMAGP, LYPD6, TSC22D1, LRRN1, ADPRM, ADAMTS4, ABCB4, STK17A, GALNT6, IL3RA, WDR54, TBC1D9, STMN2, PLEKHA8, KRT81, SOCS6, ATOSB, DTX3L, COL11A1, FCRLB, COL8A1, BAIAP2L1, CIT, RIPOR2, TMEM130, IGSF10, GNAL, LRRC32, ST6GAL1, NTNG1, ANK2, DOK5, RPN2, CA9, ULBP1, ARID5B, NRP1, ARHGEF6, TXNDC17, STARD3NL, DSTN, EGR2, BCL2L11, AP1S1, TCF19, MAN1A1, PCSK9, PLAUR, GLRX, COPRS, HMGB3, F2RL2, GBE1, LDHA, FARP2, CENPT, PPFIBP2, TGFB1, STAT2, MFAP4, SYNPO, SPDL1, CDKN1B, CTNNAL1, FOXC2, MEOX2, SAXO6, SESN3, FGF5, HPSE, EPM2A, SLC28A3, DTD2, GUCY1B1, JAM2, LONRF3, COXFA4L2, ELF1, FADS1, FAXDC2, CXCL12, RARRES2, TRIP13, TLR4, LAPTM4B, CKAP4, MYBL2, SLC17A9, VSIR, STX1A, C12orf75, GALNT2, MCTP2, CLIC1, UBL3, MOXD1, THRB, PGF, ABI3BP, HSPA5, ALPK2, GRIA3, EIF3L, NRP2, SKAP2, KIFC1, NPC2, RASAL2, PLEKHA6, KCNK6, MSTN, RHOU, KCNS2, LRP1B, ANO3, DHRS7, SOCS3, MN1, SPTBN4, GPER1, CACNG4, ZNF367, CYB5R2, KRT19, BDH1, ZNF395, TEX2, TSPAN3, SLC49A3, SPINT2, INCENP, RFC2, ANKRD33B, ARF6, ZFPM2, MXRA5, FBXO32, MSLN, TNFRSF10C, IL11, ZNF704, ZNF521, DSE, ULK2, RND3, SCRN1, HOXD13, SLC16A4, PFKP, SCG5, NEMP2, ATP2A2, KLF5, ITGA3, OSR1, MAP2K1, CD1D, ELL2, FANCG, PPFIA4, GUCY1A1, ZNF618, PHACTR2, KIF20A, CMBL, HES6, CKS1B, IFT81, FRAT2, ITGA8, MAP3K1, MAMDC2, COL1A2, KCNJ3, DGKD, RECK, LMNB2, C11orf24, IGF2, ARSJ, STK38, ZBTB46, PKD1L2, PPFIBP1, FAM20A, ITGB1BP1, F3, SIRPA, KRTAP1-5, SLC10A6, CLCN5, MYH10, LIF, ACE, OLFML3, TRIM69, GALNT3, MMP11, BTN2A2, DOP1B, PLEKHG1, CACNA1G, MT2A, SLC7A8, CSF2RA, HELB, CDCA7L, KCNQ5, LRIG1, DIXDC1, SNCAIP, NAV1, DNAH7, ITPKB, DUSP22, SHOX2, GPRIN1, PELO, STING1, MAP3K8, TET3, RET, ADAMTSL1, CYBRD1, STK4, NCAPG, GNAS, GCNT4, GGH, RPL17, SNX33, TMSB10, TPP1, NDRG1, CERCAM, NCOA1, RNF212, PKMYT1, CARD16, CDCA7, GAB1, GDNF, PDIA6, B3GALT2, TMEM97, UBR5, PGK1, UBL4B, GAS1, GASK1B, ZC3H18, PTGIR, FRY, ZBED1, HACD2, PDE1C, CDK18, NIPSNAP2, ADARB1, SH3RF1, CD200, TNFRSF19, ZNF560, ARL15, DTD1, AIFM1, EML5, CTXN1, C1orf21, RXFP1, SSTR1, RAD51AP1, CLTCL1, CLDN23, FRAS1, CLSTN2, TSPAN13, ASB5, SLC2A12, HSPA2, PPP1R18, KLHL38, PFN2, ESPL1, CXCL16, MICB, ERP27, SCN9A, RGL3, CPXM2, QSOX1, GRAMD2B, CDH2, NTAN1, CDH6, TMEM154, CD320, NCOA3, SLC35G1, STMN3, KLF16, STEAP1B, MITF, CREB3L2, CCN3, SAPCD2, DSG2, FCHSD1, GPAT2, SELENOP, ST6GALNAC5, KCNN2, ACKR4, BLM, MED13, INKA2, CDKN3, SLC16A3, FIGN, MINDY2, AK5, ADAR, ITPR1, FZD5, GLUL, TSPAN2, TGFB3, SOX11, CCDC170, VCAN, DSP, SH3BP4, CHRM3, STAP2, PRKCI, CCDC184, PLD1, HMMR, CEP128, P4HA1, TMEM106C, NEURL1B, CLDN11, DUSP4, SALL2, TACC3, TRAK2, DISP3, KCTD20, NBEA, MOB3B, TMT1A, MNMIP1, ALG1, PIEZO2, VIM, DIS3L, IL1R1, TYMS, SPRY1, MRPS27, CDC25B, CHIC2, DIAPH1, NHSL2, PLOD3, SUSD2, PDE8B, SFRP4, CHRM2, GCLC, SAC3D1, GRAMD1B, GABRB3, SLC25A3, ROBO4, SLC35F6, PLAAT3, MAP1A, LFNG, SIPA1L3, C1R, KLF15, A2M, CPE, CHTF18, SPATA31A1, SHROOM2, STIM1, SGMS1, LY6K, TNFRSF12A, EDNRA, HPSE2, SH2D5, CCBE1, SH3BGRL3, APPBP2, LAMA3, PERP, WNT5B, CTSH, RAB9A, IGFBP2, TOP2A, FAM180A, CDKN1A, KIT, MDFI, IER5, CNTN3, MAOA, LMCD1, KLF2, TSHZ1, RAP1GAP2, MCM10, ADGRG1, PMS1, MFSD6, FOXE1, FAM174B, PRUNE2, SLC46A3, PIKFYVE, RGL1, TRHDE, ZP3, BUB1B, ARHGEF3, CHRNA1, PPP1R12B, SAP30L

Column: aging-10-101421-s002.xlsx-Table_1b_pS_vs_pE_Signf_data-Unnamed_8
Caption: in these cells, 8.5% (2,023) showed significant up- or down-regulation (5% false discovery rate) (**Suppl. Table S1a,b**)
Genes (1874): GTSE1, NCKAP5, TRIM67, EPDR1, CCDC71L, WNT2, TYMS, DNAJB4, EREG, NABP1, SYNE2, IFIH1, LRRC32, ARHGAP22, EPB41L3, RGMA, THRB, WDR54, XG, EXTL1, XYLT1, GPI, PCDHGB6, NID2, ERF, ENC1, SCN9A, ETV7, SLC16A2, GXYLT2, GJC1, MR1, GLI3, GYG2, KRT34, MCM10, CMKLR2, FBXW2, PCLAF, OSR1, C1QTNF7, PNP, CDC45, PIEZO2, LIMCH1, PLEKHA6, RIMOC1, ARFGAP1, NRP1, NFE2, SOWAHC, ENO1, GAB1, HPSE, CLUL1, CSPG4, ZNF852, PLBD1, GFRA1, FOXC2, RPL13A, WDR45B, B4GALNT4, LRRC8C, MYBL2, ORC1, NTNG1, C1R, SPCS1, PDE3A, CREG1, TUBA1C, FGD6, DDX41, SH3RF1, TEAD1, RAB11FIP2, SAMD12, BDH1, NETO1, SPAG4, CRLF1, BANK1, FAM20A, LDOC1, PRADC1, TCIM, HBEGF, DENND2A, TMEM154, TMEM130, COL21A1, ADAM15, B4GALT4, C1QTNF1, PPIB, SERTAD1, ADAR, JPH1, COL26A1, KCNN2, FOSL1, FAM167B, CTSB, PPP1R12B, RECK, GARRE1, DEPDC1, ENTPD1, CHRM3, AMOT, MB21D2, PARD3B, HPS5, CCDC80, SPDL1, STAT5A, MBTD1, SCN2B, ABCA1, MED13L, CHD6, ESYT1, BEND5, SSTR1, CSRNP3, RBFOX3, CPS1, HEBP1, TMED9, NPAS1, CENPB, RAD51AP1, TMTC1, EDNRA, DKK3, IGF1, EIF2S3B, CLCN5, ADAM23, TPX2, SMAD1, TRIB2, BAZ2B, KIF23, GDNF, SPRYD7, NCAPH, VIM, STRBP, RECQL4, TCN2, SPP1, TNXB, CD200, CHI3L1, TRIM69, EPHA4, KIF15, MYO19, IL13RA2, EMC1, TRAK2, HJURP, MATN2, KIF4A, TMEM132B, ZNRF3, C5orf22, PLXNC1, RNLS, NLRP1, TMT1A, GAS1, AKAP6, GRIK1, TSHZ1, GAB2, PGK1, AADACL4, ABHD4, DGKD, PDGFRB, CA8, CD320, GCH1, IL7R, PTPRF, CCNF, ARHGEF40, PDLIM1, TRHDE, NFE2L3, C14orf132, PDGFC, ATG2B, EPB41, OSR2, FMOD, CMBL, PAQR7, FHOD1, RORA, ST6GALNAC2, FIBCD1, SLIT2, PLA2G4A, NXPH4, KCNC4, TPST2, MYC, POFUT2, CAV1, PYROXD2, HAPLN1, TUBA1B, MCM3, HOXC11, SERPINE2, HOXC10, HEPH, STK33, CENPT, LRIG3, HK2, SMTN, TFDP2, DDIAS, KCTD20, POC1A, TCAIM, MICAL2, KLF9, MXRA5, NLRP10, ULBP1, TMEM52B, RGS4, FUS, LRRN3, POLA2, FMO4, INAFM1, DTYMK, CD59, KCNQ5, AMPD3, PKP2, SLC48A1, DTL, L1CAM, INCENP, EIF4G1, DLX1, CPA4, ECE1, NCAPG2, IQGAP3, F2RL2, TRPM3, PLCL2, DCBLD1, MICA, PRKAR2B, ALDH1A2, TK1, COL1A2, SEPTIN5, OSMR, GDF7, SBSN, PLPP3, AK4, FADS2, ICAM1, NAMPT, BRF2, RASSF2, ADGRE5, KLHL38, COL11A1, PPP1R13L, PLAAT3, SESN3, BRWD3, CDK18, KIFC1, CTDSP2, FGD4, PHPT1, KSR1, UAP1, SLC16A4, ACSS3, SERPINB2, PDZD4, PLAT, SPATA31A1, AOX1, ACTA2, RASSF1, SLC12A8, IL3RA, ST6GAL1, PHF10, ADARB1, LRRN4CL, ANK2, PDE8B, NLRP2, PLK4, C2CD3, KRT81, ACE, MYO10, IFT81, IGFBP7, HCLS1, REV3L, CDK6, FSIP1, FBXO32, LRP6, IER5, KRTAP1-5, FOXL2NB, DAZAP2, P4HA3, SKIDA1, MYLK, PLPPR4, ATG4C, NEK11, CLIP4, ASAH1, COBLL1, ADRA1D, NCAM1, BNIP3, IL11, ACOX2, SRPX, COL8A1, PFKP, GYS1, EEF1A2, ZC3H18, LAMA3, SH3GL2, GDF6, RND3, RAI2, C11orf24, ADA2, CDKN1A, PCDHB4, CSTA, EXO1, NPC1, CDKN3, BCL7C, KLF2, ADGRD1, BACE2, RARRES1, LIFR, GALNT12, THSD1, SLC49A3, MRPS21, SERPINB9, TANC1, SDR42E1, PRKCI, SLC25A22, PMAIP1, GLUL, BDKRB1, ITPR1, PTGIR, GALE, LMNB1, SPC24, TSPAN2, NOS2, CDCA7, C12orf75, ZC3H12C, MAP3K7CL, PCDH9, SIX2, STIM1, CSF2RA, TMEM97, MOCOS, AKAP12, KANK1, KCNMA1, KRT16, ALX4, TENM2, RIPOR2, CACNA1G, TUBB6, SBSPON, KCND3, C1orf198, FXYD5, MAP6, KIF14, PLK1, CNNM2, ANKRD33B, BMP4, ARHGAP42, TLE2, SPTBN4, MYO1D, PLA2R1, PRR11, EFS, VLDLR, PLD1, COLEC12, RBL1, ADAMTSL1, NIFK, GUCY1B1, MT2A, GADD45A, CBR4, CPZ, ETV5, EPS8, SLC28A3, KIF18B, ADORA2B, PRUNE2, GLDN, TIMP3, TGFBI, HELB, PPTC7, ARHGAP28, HMGB3, ACKR4, JAG1, ANGPTL4, EFNA1, SOS1, AASS, IFFO2, NMNAT3, HELLS, RGS3, WARS1, PCDHGA10, ATXN1, TPD52L1, DUSP6, CHID1, F3, KLHL5, B3GALT2, MACIR, MARCKSL1, KLF15, SAXO6, KLF5, CXCL16, EFHD1, EMP1, BLM, DLGAP5, SPECC1, CLIC1, CEP68, PLP2, FAM174B, MMP11, B4GALT5, CDCA8, MCU, PRXL2A, SIK2, PPFIA4, NRG1, IGSF10, TLN2, COL5A3, F2R, BUB1, IL6R, ARMCX2, ST6GALNAC5, SLC20A1, RHOJ, ZDHHC15, TPM3, PCSK9, MBNL3, SSPN, AJM1, RTL8B, TMEM132D, GLRX, STK17A, NSUN2, KCNJ3, PRDX4, E2F2, DTX3L, BLOC1S2, BEX1, FIGN, PPL, CDS2, DEPDC1B, IGBP1, METTL24, POSTN, NALF1, NHSL1, LDAH, CDH2, ARHGEF7, SERPINB1, ADM, COQ10A, SAV1, CEP128, EPM2A, EMP3, RAP1GAP2, GLIS3, ZWINT, C9orf72, EPB41L1, EIF3L, SLC22A4, NUP85, INA, DSTN, STIP1, PRSS23, BMERB1, PDIA6, CDC25B, CHAF1A, MAP2K6, RPL15, EVA1A, ZNF217, BICD2, MFSD6, STUM, STIL, KCNB2, MAP3K4, RARB, PTPRM, PARP9, PNMA2, NCS1, CHTF18, GINS2, WNT5B, N4BP2L1, THBS1, CHAF1B, DIAPH1, KIAA1217, SLIT3, RRM2, FOXC1, RC3H2, LOXL3, E2F7, KIT, CA9, AKAP19, SAC3D1, BAIAP2L1, QPRT, RPS27L, PPFIBP1, RGCC, IL17RD, ROR2, NDN, S100A6, PFKFB4, TMEM106C, ASB5, MARVELD2, MSTN, ITIH5, IFIT1, TBC1D9, SHC3, PTK2B, CRELD2, AKR1C3, GDF5, CNTN3, DHTKD1, MCM2, LDHA, CUL4B, IPPK, GCNT1, FBXL20, XDH, LPIN3, RASAL2, PMS1, TSPAN13, ATXN7L2, DRP2, TCF19, DYRK1A, CORO1A, P3H4, AFAP1L1, PCDHGA4, TNNT2, WNK4, HES6, SURF4, MN1, CD1D, S100A11, ZNF622, TNFRSF19, FZD5, MEAK7, POU2F2, ADPRS, PLIN3, HMMR, ABCB9, NEMP2, CCDC184, RCBTB1, SLC35F6, CTHRC1, RAPGEF2, INHBB, ORMDL1, ITGB5, MYT1L, SLC7A2, CDCA3, UBR5, CDT1, PRR16, LMCD1, SH3BP1, FN1, INPP5F, ABCA8, CCNA2, SMURF2, ATP13A3, STAT2, PCDHGA11, APOB, SPRY4, NIPA1, MPP4, KISS1, TNFRSF10C, ADAMTS5, APOL1, SEMA3C, TLR3, NCOR1, ZNF334, IGDCC4, ABCB4, ZNF367, ZBTB18, ANKRD29, NEK7, GCNT4, PTGES, PPFIBP2, CERCAM, PRDX6, LRRC15, STX1A, HOXA11, NIPSNAP2, TMEM184C, COL4A4, PGM5, SAP30L, MAFF, MKI67, SERPINB7, CDC20, TRIP13, LIF, ATOSB, VCAN, YPEL2, PDGFD, KIF26B, UBASH3B, EFEMP1, WDR19, DOK5, IGF2BP1, PLEKHG4, ALDH6A1, PKM, DTD1, RCAN2, ABLIM3, DHRS3, ODF2, MAP3K8, HNMT, SHPRH, NES, ARPIN, GPR78, SYDE2, SKAP2, UBA7, FANCG, CDKN2C, DKK2, BHLHE40, KLF6, KBTBD11, CPXM2, ADAMTS4, CCNB1, BCORL1, NBEA, KLF4, MEDAG, TXNDC17, RAB9A, ODAD2, NHP2, BAMBI, ELL2, MAGEL2, FHL1, ZNF704, TOM1L1, STARD3NL, GPC6, SH3BP4, CCBE1, FRAT2, SLC43A3, MAP3K12, MX1, ZNF396, TNFRSF12A, NEURL1B, PCDHGA7, PFN2, BMF, APOL6, APOL3, DSG2, ARF6, TDRD9, BCAR3, CDC42EP4, RAPGEF3, CACNG4, SEC14L2, EPHB6, KLHL23, ATP2B1, SLC2A4RG, ANO3, ENPEP, SLC8A3, SEPTIN6, NTN1, ECM1, ALDH2, ZNF33B, S100A10, TTC39C, FOLR3, AKR1C1, MRTO4, NAB2, CABCOCO1, PLEKHG1, LY6K, NANOS1, COL4A5, SOCS3, XYLT2, MLH3, H2AX, CXCL12, RGL3, KIAA0040, HIP1, RNF212, GABRA5, ITGA5, ST8SIA2, PAX3, PATJ, RIN1, RAD51, PDIA5, TAP2, SLITRK6, GPER1, VPS13D, RANBP10, DEDD2, TACC3, CYBRD1, PLXNA4, PSME1, UBE2C, NCOA3, NR1D2, MARCHF6, SLC7A5, MMP2, AK5, MBP, DSP, EPHB2, GALNT18, DES, HMGB2, EBF4, DUSP22, NT5C2, MGAT5, DOCK11, STMN2, CXCL14, LMO4, LMNA, TRIO, TUBB2A, MMP3, SGPL1, EMB, PGAM1, JUN, ADPRM, IRAG1, SRGAP1, MAN1C1, FBP1, QSOX1, SPINT2, EMP2, CENPU, PRKAG2, CHST7, SLC38A4, STAP2, SLC38A1, SMPDL3A, SSC5D, COL6A3, TUSC3, ROBO2, IGF2, KRT17, SLC9A7, EPB41L5, FBN2, ZDHHC14, TRANK1, LSAMP, CDC6, PKMYT1, NFKBIZ, ITGA4, ACSS1, RARRES2, ACSBG2, AUNIP, CCDC9, OXA1L, TRPA1, ZNF521, PFKFB3, NCAPG, ANPEP, NCOA7, SLC35E1, SLC46A3, ADAMTS1, GLCCI1, MBNL2, SCG5, NCOA1, FNDC1, AIFM1, PCDHB3, SLC5A3, KIF22, SOD2, SYTL5, HMGA2, KIF20A, RAD54L, SERPINA5, UBE2T, DLG1, SLC1A1, ESM1, SLC2A3, ZNF853, ARHGEF6, DSN1, DSCC1, HEG1, CENPK, TGFB3, MCTP2, CYB5R2, CHRM2, SYNJ2, IL15RA, LAPTM4B, TRAF1, SKA1, ARNT, ANTXR1, HOXB2, ASAP3, GCLC, COL7A1, SULF2, PRKCQ, PNPLA3, MYDGF, GDPD5, KCNS2, NF2, SFRP2, SULF1, SETDB2, MOV10L1, TXNRD1, TSHZ3, NFIA, DISP3, NHSL2, GEM, MEOX2, SYPL2, SOCS6, FEN1, TPST1, S100A16, TP53INP2, SIPA1L2, SRD5A1, TCF21, PIKFYVE, STAT3, FKBP2, CALR, NTF3, CDC14B, XPC, METTL21A, FSCN1, TFAP2A, KIF2C, CAMK2N1, TMEM220, PTPN13, IL1R1, RASL11A, ARHGAP11A, CAMK1D, SRPX2, YBX1, NOS1AP, EPSTI1, PPARGC1A, NPAS2, NUAK2, SAT1, TMEM80, GOLGA2, GLIPR1, PLOD2, C1RL, AP1S2, SELENOP, TET3, NCEH1, LOXL2, RPN2, FCRLB, MED13, AGPAT4, IL27RA, LOX, SHB, BRCA1, PDE5A, SAMHD1, NDNF, FHOD3, PCDHB11, PTGS1, KLF8, PPP1R3D, DHRS7, EIF4B, NOG, HRH1, PAICS, TRNP1, ARHGEF37, RUNX1T1, ACER3, MLPH, NAB1, ZNF608, ASAP2, TOP2A, MEA1, CDCA5, RBPMS2, FNDC4, POLE, HSPA2, HOXD10, STX17, GNAL, CLTCL1, MOK, PAPSS2, DIXDC1, CDH18, F2RL1, KCNK6, HOXA10, NALCN, ARLN, PHLDA1, RABGAP1, SCN2A, SNX9, ST7, PRR15, CORIN, GREB1L, NSD2, CSRNP1, SFRP4, MAF, CARD16, RNASEH2A, HPSE2, SLC39A8, PTPRB, SFT2D2, UBE4B, GABARAPL1, POFUT3, SPAG5, ERP27, CINP, TOMM34, ATP2A2, ANKRD13A, DNAH7, LRIG1, CREB3, CYP4V2, SLC2A12, FAM110B, SOX6, PKD1L2, MICB, MACROH2A2, PCDHGB2, AURKB, MGST3, GALNT14, KIDINS220, TUBA4A, FAM180A, CCN2, GSR, HTRA1, CD274, SH2D4A, JAZF1, P4HA1, MYBL1, ADGRL2, RNF207, CCND1, TUBB, CCDC69, OSBPL6, TXLNB, FGF2, PLCE1, RAB3B, PTBP3, STK4, TPP1, NPC2, TARS3, PRSS12, SEMA4D, PTTG1, SGK1, PLAUR, ZBTB46, KLF16, MAOA, OLFML3, MANF, EDIL3, CORO1C, GNAS, GAREM2, PIK3R1, GBP2, VAX1, RAB27B, SEC23B, TRAFD1, NLGN1, GRIK2, TSC22D2, PCNA, EIF4E3, TIGD2, CD99, FGF9, MOSPD1, IL1B, APCDD1L, MEST, PDGFRA, ATOSA, SLC9A1, VANGL2, PPM1B, VTN, HECW2, FADS1, FOXE1, GALNT15, KLRD1, OXTR, BEX4, ZNF395, VSIR, CYP26B1, ITGA8, NOMO1, PLXNA3, KANSL1, RASSF3, SIPA1L3, PBX1, SPOCK1, PPM1L, PAWR, DGKI, MNMIP1, STAC, TNRC6C, RAB30, ITPKB, CHD3, KDM3B, LYNX1, FAM162A, STOM, SNAP25, FAR2, CFH, CD63, TLCD3A, HOXD13, GBE1, PDE1A, JMJD6, HOXA5, MARK1, TM4SF1, WASF1, ALDH1A1, RRBP1, CHRNA1, SIL1, IQSEC3, CNTROB, COPRS, ANXA1, PELO, MLXIPL, CLEC3B, TM6SF1, ABCC5, TXNDC15, FLRT3, ITGB4, WNT7B, SACK1D, TMEM86A, NTAN1, SNCAIP, CTSZ, PKD2, HSPA5, PAPPA2, PREX1, TBC1D8, HILPDA, CLIP2, DOCK8, ELFN2, FLT1, SUSD2, HTR2B, PPP1R18, NIPAL4, MSLN, SKP2, ADH5, PDIA4, LIG1, FRY, PPM1D, AFF3, FANCI, C1S, FAM117B, CA12, EMILIN2, CDCA7L, ESR1, ENO2, TP53INP1, RPL17, VIT, CRYZ, PLAAT4, MMP1, ISG15, SORBS2, SLC6A6, ATP8B1, PDE9A, LONRF3, PLIN2, GGH, ANKRD10, DCN, FAM217B, ROS1, FOXN3, SHANK2, EIF2S3, FMO2, CALHM5, CCNB2, SGMS1, DBT, RGMB, HMCN1, PRRG1, SYNPO2, SPOCD1, RAB29, RUNX3, PSMA5, BDNF, MRPS27, CDH11, HSPB3, GAS6, ALYREF, SLC7A8, CDK1, ARMH4, HGSNAT, PPP1R14B, SNX33, ARHGDIA, CAP2, TP53I11, GAPDH, COL6A1, RFC2, SEZ6L2, ZNF804A, CAMKK1, DMD, CLMN, POLQ, FMO3, ADRA1B, SOCS2, FCHSD1, PMP22, RNF213, ALDH1A3, TLL1, LSM8, PLOD3, ALG1, CITED2, SYNPO, EFNB3, DPYSL4, ZBED3, VDAC1, ASTN1, LSM14B, SMCO3, MINDY2, MAN1A1, CTSC, SSR2, CKS1B, RHOBTB1, TMEM65, CA13, CLDN1, SLC6A17, SKA3, LYN, FAM124A, GIPC3, RTN4, RELT, GALNT2, STK17B, ARHGAP20, UHRF1, TNFRSF1B, TBC1D19, RGL1, GPC4, CENPW, APPBP2, NAV1, CTSH, ATP1A1, PKP4, SERPINE1, CHN1, PLAC8, MAP3K1, FBLN5, GPRC5C, MATCAP2, TUBA1A, PDGFA, RAG1, TSPAN3, TXNDC16, AP1S1, KCTD11, LPIN1, DCAF13, CCDC126, RMDN2, PC, CNTNAP3, DUSP4, CLSTN2, SLC7A14, KLHL24, SLC35G1, KCNE3, PITX2, PSD4, DCUN1D3, PTGIS, E2F1, NRP2, RNF144A, ADAMTS15, NPEPPS, WASF3, UBL4B, KNL1, MASP1, TMEM45A, KITLG, CPE, GAS7, TRIM58, ARSJ, RNF17, TMEM164, DAPK1, BNC1, CORO2B, ATP10A, STING1, SORBS1, CHP1, SPRYD3, COXFA4L2, PDE1C, GALNT3, NSD1, DPH5, LMOD1, TPBG, CTSF, FAM111B, FOXM1, P4HA2, MCM4, SALL2, NIPAL2, MSX2, SH3BGRL3, KCNK15, PLSCR1, TMEM119, PLPP5, CDCP1, HOXC9, IER3, PAQR4, DSE, FAXDC2, COQ8A, SDF4, EXT2, TRAF5, IRAK3, GPRIN1, SDC4, CHST11, HSPB6, SYNGR3, MTMR10, SAPCD2, EPB41L4B, SYT12, NUSAP1, NTRK2, UBR2, COL6A2, SOX11, KCNE4, UXS1, TBX15, IL15, NEK2, GRAMD1B, SEMA7A, PFKL, PARP14, FANCA, PTPRG, RASGRP2, DEPP1, RPS6KA2, CBLB, VEGFA, ZP3, TLE1, RNASEH2B, IL18, MDFI, RHOU, ASAP1, CTNNAL1, DYNLT3, CCN1, RAN, PIMREG, MPDZ, H1-0, CLDN23, ERAP1, INKA2, TPD52L2, CKAP2L, TNC, LPXN, RGS17, TGFB1, RAB27A, EPHB3, BMP2K, PGF, GABRB3, MAP7D1, SIRPA, DTX4, SIM1, MIMS1, TPI1, SEMA6D, NEK9, MCM5, SMAP2, ACTL10, BIRC5, TMEM26, CRTC3, CRISPLD2, ISL1, LMNB2, BNIP1, CCNYL1, ASF1B, HSPBAP1, HAS2, A2M, SMAGP, FRMD4A, ANLN, IDH1, ULK2, PCDHGB5, MRTFB, KLF7, SGIP1, SHCBP1, PBK, HAPLN3, SH2D5, TBX4, TNFAIP3, SHROOM2, SLC16A3, RASIP1, DAB2, GPAT2, HYAL3, NR2F2, PHACTR2, UBL3, CLSPN, C1orf21, EML5, EGR2, SHOX2, TMEM245, LFNG, KCNS1, KPNA6, RET, CD36, PTGS2, WDR62, STMN3, FRAS1, NDRG1, MYPN, HDAC1, KIAA1191, BTN3A3, ITGA7, SMARCA2, LOXL1, HMGA1, WSCD1, AURKA, DOP1B, ZNF560, PLEKHA5, BUB1B, RPL35, CDH13, CCIN, RCN3, BTN2A2, MAN1B1, CYP1B1, ORC6, GUCY1A1, HACD4, SHROOM3, L3MBTL3, CLCN4, STK10, RUBCNL, ZHX2, LYPD6, CYTL1, VWA8, ARPC2, RNASEL, USF3, ITGA6, SMIM3, MCM7, PCDH7, TRPC6, CDKN1C, KLF10, CMPK2, PITPNC1, TENT4A, ENOX2, TUBB4B, WFDC1, PIR, LRCH2, CKAP4, IFIT3, NUF2, DMTN, ITGA11, CLDN11, DNMBP, MAMDC2, GRAMD2B, RRM1, PDPN, COLGALT2, MAP2K1, ALDOC, ABI3BP, EGFL6, RGS7BP, STMN1, CEP55, ITGA1, MFAP2, S1PR1, SLC25A3, KIF13B, C1QTNF6, SPRN, ROBO4, LRP1B, RAVER2, MRPL17, CIT, ATAD3B, LBH, PRC1, GIT2, MARCHF4, RBPMS, KCTD4, PCDHGA9, ESPL1, GJA3, DCLK1, C3, TSC22D1, CCDC170, HSPB7, ZBED1, SFRP1, GIMAP2, MIA3, SLC40A1, NR4A3, WWC1, JAM2, CFAP210, LRRN1, SCN5A, RIPOR3, WDFY2, TCF12, EHD3, DIP2B, LAMB1, GPR37, POU2F1, TMSB10, DOK3, BID, HACD2, DIS3L, ARMC9, QPCT, LOXL4, PNMA1, GLB1L, SIPA1L1, KRT33B, P4HB, MCM8, MOB3B, SCML1, ARL15, NUP188, CDCA4, P3H3, NFYB, FMO1, PLOD1, CCN4, RRS1, ADH1B, RSPO4, C1orf226, CALM3, CASP1, PEG10, BCL2L13, S100A4, NOTCH2, ARID5B, RGS2, MEGF9, CENPF, PXMP4, MYLIP, COL8A2, BTD, CHIC2, PDPR, KRT18, GALNT6, PERP, CYB5A, TNIK, ADGRG1, GRIA3, ADAMTS12, KCNT2, DGLUCY, TSPAN18, EGR1, ITGA3, MYH10, MOXD1, ANKH, SMS, KRT19, UNC5B, TTC17, PRPF3, CEMIP, TIMP1, ZNF618, FARP2, SPRY1, PDLIM5, LEP, SLC26A2, FZD1, SPRED3, ALDOA, TEX2, SAMD5, TMED3, GABBR2, PRRT1, CSRP2, VPS13C, F11R, ETS1, ATXN1L, TINAGL1, PCDHGB4, VAT1L, FJX1, PLXDC2, STRADB, TUT7, TMEM255A, THSD7B, CREB3L2, CAVIN1, KLHL3, GRIA1, ARHGEF3, KRT33A, MAPK7, ABHD2, GSTM5, ALPK2, DRAP1, PSRC1, B4GALT2, BCL2L11, CTXN1, VKORC1, VEPH1, SLC2A9, RHOBTB3, PLEKHA8, GPM6B, GASK1B, SERAC1, C3orf70, AGT, EEF1A1, IGFBP2, NT5E, STK38, ZCCHC24, CCL2, KCNK2, SECTM1, NT5DC2, DAPK2, CNKSR3, ESCO2, TMEM158, CDKN1B, AMIGO1, ACAN, MAP1A, STEAP1B, MELK, GGT1, MITF, ITGB1BP1, SCRN1, LTBP2, COTL1, RXFP1, PLCXD3, MFAP4, EXOC4, IDE, TLR4, SLC17A9, ARHGAP26, MGP, CDH6, CMTM4, CSTF2T, CACNA1D, KDELR3, COG2, ARNT2, CCNI, LXN, WDR76, BMPER, IFIT2, SLC10A6, NBL1, ANKLE2, TNFRSF10D, DTD2, ELF1, MYO9B, ARHGEF4, ZFPM2, GRID1, ZNF185, GRK5, SEMA5A, SNRK, GPRC5B, OLFM4, SELENBP1, CCDC117, LLGL2, ATP2B4, FGF5
